Paper: PMC5476596
Source: Rummagene, which extracts columns of genes from supplementary tables. Genes are given as human symbols even where the study used another organism, and not in the table's order.

Column: 41598_2017_4003_MOESM2_ESM.xls-All_Nearest_Gene-Unnamed_8
Caption: for MAT2A-ChIP samples against either Input or IgG control throughout the duplicated ChIP-seq (Table **S1**)  Table S1
Genes (70): ABCA1, ADAMTS3, AOAH, ARAF, ASCC3, B3GNT8, B9D2, BCKDHA, BEX5, BHMT, CEP162, CHMP7, CXCR3, DEF6, DEPTOR, DMAC2, DMGDH, DOK5, DSCC1, DYSF, ELMO2, GPATCH2L, HDAC8, ITGB8, KIR3DL1, KIRREL3, LOXL2, LRRC71, MAEA, MAP3K5, MID1, MRPS30, NIPSNAP3A, NR3C1, NRDC, NSDHL, NXF3, OCSTAMP, OSBPL9, PAK3, PANX1, PARVA, PEAR1, PIK3R4, PLPP3, PPARD, PRAME, RAB3B, RNF122, SEC23IP, SLC13A3, SLX9, SPON2, SRY, SSR1, SYN1, SYTL4, TAF2, TIMP1, TNFRSF10D, TRPC5, UBE2E2, UBE3A, VAMP7, WRN, ZC3H8, ZNF280B, ZNF638, ZNF674, ZNF75D
